Source: Rummagene, which extracts columns of genes from supplementary tables. Genes are given as human symbols even where the study used another organism, and not in the table's order.

Genes (644): CCL22, GPC2, UNC5D, ZNF107, TRIM55, RUNX3, SAP30, EIF4G2, SERPINF1, THNSL2, TMEM65, RACGAP1, NPY, LY86, ACE, EGR3, NOS1AP, LAPTM4A, PLCL1, PON3, FIZ1, OSM, ZSWIM1, TMEM200B, CCDC142, LGI3, KCND2, KCNMB4, RBP5, OGDH, WDR18, IQGAP1, CENPI, LMO3, RGS10, SLC14A1, TNFRSF11B, LYPD6, GLDC, ATP6V1B1, GJA5, TPST1, CXCL9, SLC35B2, HOXA1, SPRY1, GPI, RABGGTA, SNX24, ETV4, FAH, IER5, GSTM3, ZNF518B, IGIP, CCR5, SQSTM1, CACNA2D2, SYCE1L, NAV3, AEN, KLHL33, CDH5, DIRAS3, MOV10L1, LDLRAD1, CLEC2D, SCN4A, MAGIX, NSUN2, CEP152, BHLHA15, FGR, TCEAL2, EXOSC4, BCAS1, UGT8, IFITM10, LRP10, SGPP2, FA2H, ST14, GPR61, ADAP2, STYX, STK24, ZNF676, TNFAIP8, EPHA6, IFT80, OTUD6A, DLX6, HAPLN1, SYT10, CDKN2A, LDB2, FGFR4, HAL, PHLPP2, DIP2A, ZNF853, NXPH4, DLK1, PROX2, SLC12A5, TIPRL, NPIPB6, PLIN2, NHLRC1, FAM90A1, FGF5, MAPK15, FBXO43, KRT16, TLE2, HECW1, CD163L1, LRFN3, NAT14, KCTD11, SFRP4, NME3, GOLGA8N, HLA-DRB1, NT5C3A, WNT16, CP, ZNF726, GLS2, DLGAP1, PER1, RAD51AP1, CLEC3B, GDPGP1, LANCL3, PPP1R15A, ILDR1, CLDN23, DNAH9, MGP, ITPK1, BICD1, WDR31, PTGFR, YTHDF2, CEP170B, CPM, KCNJ16, PTH1R, CCDC148, IRS1, PDGFB, MIA, SNIP1, KCNK2, HKDC1, LTK, IL34, SLC8A2, WFS1, B3GALT4, ZNF544, TBC1D30, RAB8B, PGF, SACK1H, ANGPT2, PCDHGB6, ALG12, PRUNE2, NETO2, SCNN1A, E2F1, GDF6, PCK1, RALGDS, PRKAG2, TRIP6, KLHDC8B, CABYR, ISG20L2, EGFL8, RGS1, EIF4A1, NT5E, TRPC6, GGCT, PHOSPHO2, GDAP1, GOLGA8M, WIF1, PEG10, FAM228A, ANKRD53, CAPN11, FKBP5, FGD6, TNFRSF10B, RGS5, MYRF, IL3RA, SLC25A37, KCNT2, CBX2, CES4A, LPAR6, HELLS, HOXB4, LMX1A, ZFHX2, DHCR24, SIK2, CWF19L2, STMN1, TNFAIP3, REC8, CPA3, CYB561, PCDHB16, CA5A, HSD11B1, CYS1, MN1, TMIGD3, KLF17, SLC2A5, TBX6, PLA2G2D, ADAMTS14, PCDHA10, PCCA, ZFR2, NYAP2, DNAH17, ENTPD7, NAALAD2, TMEM52, KIF1B, TMOD4, GREM1, F11R, CAPZB, NOP16, ADAD2, BCHE, KLHDC3, CDH11, MKRN1, NEFL, CDIP1, GAP43, DTL, STX1A, STAMBPL1, SCG2, PDIA2, CHEK1, HYDIN, FAAH2, UNG, TIFAB, D2HGDH, BMP8B, ATF4, MUC6, DMRT2, CCDC74B, ITGB4, LRSAM1, SSPN, TSPAN7, ANKAR, CYSLTR2, LHX6, CLEC2B, PRPF38B, HAUS5, CEP95, XKR4, MXRA7, CD28, GFRA1, MILR1, ABCA13, SOCS2, ZNF208, CCL13, SRGN, CSMD3, VAX2, TMEM169, SNN, JAKMIP1, RANBP17, LPL, LAMP3, TRIB1, RPL35, GABRA4, SATB2, RUNX1, UPP1, MYCT1, GTF2E1, KCNMB2, DYNLT3, PDGFRA, CPS1, RYR1, MOCS3, SHH, NYAP1, PRSS12, ESR1, SHROOM1, BEST1, NAT1, KLHL11, WWC1, SP140L, BRINP1, TEX9, FABP6, PTPRS, CYP4X1, POLR1A, MAP7, LEAP2, SLC35A5, PHGDH, WSB1, CFTR, SDHD, ECHDC3, NPIPB11, BLOC1S2, NRG1, PKD1L3, BICDL2, DEGS1, PRR3, ZMYM5, SRRM3, PLLP, FOXRED2, RNF157, RAP1GDS1, NUP88, CHD7, SERPINE1, AKR7A3, KLRF1, LRRC70, MICU3, ELMO3, MBOAT1, FBXL13, NPHP3, NEFH, RPS27L, CTSG, PIP5KL1, ATP1A4, BAIAP2L2, MSH5, PCDHA2, KIAA0753, ST3GAL3, RAVER2, SFTPD, MAP1B, THYN1, KSR1, RHOC, MYH3, ATP2C2, MSRA, TACSTD2, ZNF506, TIPARP, CYP1B1, PI15, ELOVL7, HAS2, WDR27, MYCBP, RGS3, GRIK1, CILP, PIK3R1, GTF2IRD2, UBAP1L, PCDHGA12, CXCR6, FAM13B, LY6D, RHAG, CLEC5A, ADGRV1, MTERF3, DLK2, HOXD9, SNAP25, INO80B, GYG2, KIF21B, SEMA3E, MCF2, ZNF439, HCAR3, SIX4, ARHGEF18, ZNF431, ZNF821, STK16, PKP3, KLF12, ATAD3C, LANCL1, P2RX1, EMILIN3, ABRACL, FGF13, DNAJC28, SLC47A1, SCN8A, PTCHD4, CAMK2A, PUDP, MORC4, CACNA1H, RGS2, TRIM58, CXCL14, PHLDB1, CLDN18, COMP, TMEM63C, SNX15, DRC9, CENPV, MEST, NLGN4X, RRP15, EHD4, IVNS1ABP, PODNL1, UBL7, DPP4, KRT7, LRRC37A, MAP1LC3A, GRIN3A, SLC9A6, VCL, TMEM45B, RALYL, PCDHGB5, ADAMTS6, RAP1GAP2, DGKB, L3MBTL4, CNTNAP1, RGS8, MICALL2, TMEM39B, OLFM1, A1BG, CUL3, CGB7, XPNPEP2, ARHGAP20, FAM167B, TMEM35B, CRKL, PPM1E, JUN, RNF128, ENHO, ARHGEF5, ANKRD52, CYP26B1, AKAP8, QRFP, ROBO1, GCNT2, IFRD1, DXO, PCDH1, SEMA3A, MAN2A2, PSD2, MUC16, CSF1, C1QTNF1, GINS3, RTN4RL1, LINGO3, AHNAK2, PINLYP, ZNF487, MMP12, TAB3, ZNF385D, GPAM, SCAI, ASIC3, PRLR, MLLT3, GRINA, EMX2, BOLA2, INSIG1, EPHA7, APOC1, SAMD11, CD69, PRG4, EDA2R, FCRL6, OXER1, PTPN4, GPR20, LRRC34, RAB3IL1, TRIM7, CRACR2A, ARID3C, LYPD3, PPP1R13L, BOK, ADGRB1, FAM81A, SLC26A5, CA3, SEZ6L2, PDK2, MANEAL, ZBTB25, EVC2, CABLES1, PCSK4, JAG2, KLKB1, LRP1B, PDZD8, IL1R2, SLC67A1, TLR4, CARMIL3, IFITM3, PLEKHG5, DIAPH2, HSF4, DOLPP1, PLCD3, ITGA2B, ADGRG6, COL5A2, KLHDC8A, MT1H, EYA4, KLK7, GNG4, LRP6, RPP25L, CD40, AVPI1, KIF23, SH3KBP1, AKAP8L, FRRS1L, BMP3, JMJD6, RUVBL1, TMEM45A, CAST, CHRNA4, FAM162B, ETV7, KEL, DISP3, SFRP2, PDE1A, UQCRC1, TRPV6, PAAF1, UBE2Q1, LDOC1, MUC13, ERICH4, TNMD, BCAT2, GSTM5, PCDHGA7, MXD1, FAM131C, ABCB5, MAPK8IP2, AGAP9, PIANP, ZNF284, SRSF3, EID2B, PHLPP1, FAXC, CD79A, KCNE5, GALR1, PI16, PHPT1, BRIP1, NBPF3, JKAMP, ZNF710, MARVELD1, TMEM138, FOXO1, MFSD2A, PDSS1, MYPN, XPNPEP3, PSMG1, RGS11, ZBED3, SLC6A19, AASDHPPT, ZMAT3, ARL8A, SNX8, TMEM130, HES7, HSPBAP1, UFSP1, ZNF184, SPIB, EVI5, MS4A14, WDPCP, NLGN2, CHD5, OBSCN, GATA5, SIRPB1
Column: aging-17-11-206342-s003.xlsx-Sheet1-Supplementary_Table_2_Genes_with_non-zero_coefficients_in_the_transcriptional_clock

Genes (414): CTF1, A2M, FOXO3, MAPK14, EHMT1, RHEB, CAT, JUN, IGFBP1, CDK7, RAD52, CREB5, BCL2A1, TNFSF14, RGN, ERBB2, CREB3L4, DLAT, NFKB2, FADS1, MT1E, STAT5B, MAPT, SESN1, PRKAA2, NLRP3, GSTP1, EIF4E, ITGA2, CREB1, TOPORS, CDKN1A, TRPS1, ABL1, EIF4EBP1, BIRC3, PAPPA, ATG13, CCL21, PRKACG, IL15, RPS6KB2, ATG5, C1QA, ARID5A, PCK1, PRKAG1, TERF1, FOXL2, EP300, PRDX1, HTRA2, HIC1, VCAM1, CISD2, RORA, FGF23, CREB3L2, CAMKK2, VCP, CCL13, RIGI, NRAS, SQSTM1, TGFB1, NCOR2, MVK, PIDD1, HOXC4, AARS1, RACK1, GAPDH, ULK1, ATF6B, SOD1, SIRT7, IL1R1, TSC2, STAT5A, CXCL1, TMEM67, DCTN1, CDC42, PPARG, ESR1, TFDP1, CEBPA, ATP5PO, GRIA2, GPX4, TIMP1, ENO1, EEF2, SIRT2, ATG101, SIRT1, CARD10, RAD51, CD55, PCNA, GCLM, CEBPB, BRCA1, PLAU, GHRH, GDF11, PPARA, PROP1, ALDH2, LMNA, YWHAZ, VEGFC, DGAT1, APP, PRKCQ, ERCC4, TBP, POLA1, CXCL8, MAPK3, PRKAB1, MAPK8, BUB3, HTT, S100B, PLCG1, BTK, IL2RG, PRKCA, SSTR3, CCL7, EIF4E1B, APEX1, ADH1B, GTF2H2, CLOCK, SUMO1, TOP2A, HSPA1B, ERCC5, HMGB2, PIGF, TERF2, XRCC6, TRAF6, PEX5, RPA1, FLT1, TNFRSF1A, ENO2, ADIPOR1, CXCL2, GCLC, AKT1S1, GCK, RAE1, CD14, MED1, CXCL6, XIAP, CBX7, PPM1D, TOP3B, CACNA1A, POLB, TXN, MYD88, FGF7, IFNB1, EDARADD, PDGFRB, ATM, CDKN2B, GSR, CHCHD2, SUN1, AXL, BMP2, CAMK4, CXCL5, RPS6KB1, TNFAIP3, EMD, EIF4E2, AR, EHMT2, MXI1, RPS6KA5, KL, MMP2, RICTOR, STK11, GHR, MMP3, POLG, PPP1CA, SPRTN, PMCH, RECQL4, CREB3, EEF1A1, PLAUR, IL6ST, STAT3, CETP, PLCG2, TPP2, HK3, PRKAA1, BMP6, IL1B, MMP12, PECAM1, ERCC8, RB1CC1, JAK2, SNCG, TFAP2A, PDPK1, SOD2, KCNAB3, TNFRSF10C, IL2RB, ADIPOR2, POLD1, PARP1, ERCC2, CSNK1E, TNFSF13B, MMP14, TAB1, ERCC6, BRCA2, BCL10, SST, DLL3, RPTOR, GSK3B, CCL20, ATR, PIK3R1, UCP1, H2AX, TRPV1, TP53BP1, MIF, BIRC2, AKT3, SESN2, HOXB7, TLR4, HSPD1, CREBBP, HSF1, BMI1, CFLAR, PSAT1, CD9, HGF, BCL2, FOXO1, CCL4, FAS, IGF1R, PRKACA, SP1, IKBKG, SERPINB2, MSRA, CNR1, CALR, TOP2B, MYLK, MAP3K7, TICAM1, TIMP2, MLH1, UCHL1, FBP1, XPA, WRN, SIRT6, AIFM1, HESX1, TP63, TRAF3, NBN, E2F1, TNF, EPS8, NFE2L2, SHC1, UCP2, RET, PYCR1, EIF5A2, SDHC, PRKAG3, TRAP1, TNFRSF1B, SYK, CCNA2, HSPA8, TP73, TCF3, NUDT1, TRIM25, BAK1, AREG, HDAC1, MAPK9, FEN1, TIRAP, DBN1, HELLS, HDAC3, TP53, XRCC5, TAF1, SIRT3, CCL26, VEGFA, ERCC3, HMGB1, CCN2, ZAP70, POU1F1, RFC4, TNFRSF11A, KLF4, KRAS, CCL19, PRKAG2, PTPN11, ARHGAP1, SESN3, MMP13, RIPK1, IGFBP2, TNFRSF11B, CXCL12, DDIT3, HSP90AA1, BCL2L1, HSPA1A, CHEK2, TERT, UBB, TOP1, NR3C1, UCP3, SOCS2, BMAL1, PRKAB2, EEF1E1, MAP3K14, CCL3, SIN3A, RB1, ADH5, HIF1A, PON1, ALDH9A1, GSS, CREB3L3, ADIPOQ, PRKDC, APOC3, TAB2, HBP1, IL1A, NOG, BUB1B, SERPINE1, APOE, APTX, ATF4, ERCC1, CSF2RB, MMP10, AKT2, COQ7, TRADD, BLM, GRN, UBE2I, TSC1, FGF21, PRKCB, GDF15, FGFR3, PCMT1, TNFSF11, PTGES, MMP7, AGPAT2, CREB3L1, MMP1, RELB, STUB1, BAX, CCL1, CD40LG, MT-CO1, PIAS4, TNFRSF13C, SLC13A1, BSCL2, PTPN1, HSPA9, TRAF1, WNT2, ZMPSTE24, TRAF2
Column: aging-17-11-206342-s006.xlsx-Sheet1-Supplementary_Table_5_Genes_associated_with_each_of_12_aging_hallmarks_based_on_the_Aging_Atlas

Paper: PMC12705183
